Paper: PMC7922432
Source: Rummagene, which extracts columns of genes from supplementary tables. Genes are given as human symbols even where the study used another organism, and not in the table's order.

Column: cells-10-00416.nxml--Targetable
Genes (5): VEGFA CDK4 PTEN MYC AURKB
